Paper: PMC10649115
Gene lists read by software from the paper's tables and supplementary files (Rummagene). Names were converted to human gene symbols, whatever the organism studied; row order is not kept.

Column: ijms-24-15932.nxml--Target_Gene
Caption: analyzed in three independent experiments. The sequences of the primers used are available in **Table 1**  Sequence of primers used for qPCR analysesGAPDHGAS6IDOMXRA8ONNV CapsidONNV E1ONNV E2PROS1TSG6
Genes (6): MXRA8 GAPDH GAS6 IDO1 TNFAIP6 PROS1
